Paper: PMC11394474
Source: Rummagene, which extracts columns of genes from supplementary tables. Genes are given as human symbols even where the study used another organism, and not in the table's order.

Column: cells-13-01402.nxml-Table_1-Primers
Genes (17): IL6, MMP3, TLR8, TLR7, TLR4, TLR1, TLR5, MMP9, TLR2, GAPDH, CCL2, TLR9, MMP1, TLR10, TLR3, TLR6, MMP13
